Source: Rummagene, which extracts columns of genes from supplementary tables. Genes are given as human symbols even where the study used another organism, and not in the table's order.

Genes (852): HLA-A, TMSB4X, PFKP, SCAP, FOLH1, SSBP1, ORC4, SET, MT-ATP6, NFS1, H2BC12, S100A16, ABRAXAS1, RHOA, WDR1, SERF2, TSPAN7, BBS5, ECSCR, PFDN5, RPS27A, RPS27L, RCN1, HMGB3, PCYOX1, RPL29, BEST3, GPR85, KCNJ15, RPL32, RASEF, BTBD9, XRCC2, PPM1N, TMEM212, PPP1R14B, XKR9, KIFC3, C19orf25, EIF4A1, MT-CO3, USP17L11, CDC37, MT-ND2, MIF, CD151, ABCC9, HTATSF1, ACADSB, CD63, LCLAT1, FGF13, SPATA31G1, C15orf40, RNFT2, FAM110D, ZNF124, BGN, RPL5, SLC38A2, RPLP1, PDIA4, LAMB1, FRMPD1, RPL23A, TMEM145, RPL15, CFAP92, YWHAZ, INMT, C8orf34, ZNF780A, GNG11, ZNF19, RPS19, COPS9, CLDN11, H2BC5, PRDX1, RPS27, RPL3, TPM1, AP1M1, KIAA1328, ZNF724, IFI27, FABP5, TMSB10, CLIC1, RPL36AL, TBCA, SLC25A37, RPL26, EIF3F, EEF1G, ESM1, SCGB3A2, RNASE10, CD81, G2E3, CLEC2B, MT-ND6, PTPRC, ATP5ME, LGALS1, MYH9, PALM2AKAP2, NME2, S100A6, GABRP, RPL11, UTP11, CMSS1, DCTN4, ACKR2, COX7C, PRSS23, C2orf68, MYL12A, C3, ZNF571, ACTG1, ANGPTL4, TPM2, RPL39, LTBP2, DNTTIP2, EIF4B, RPS11, TGM2, MARCKS, SRGAP2B, AEBP2, COX8A, STAT6, OSTC, GMFB, TPT1, KCTD12, LDHA, SLC25A40, CT47A12, TIGD1, SRGAP2C, TAGLN2, NAP1L1, PPIA, CASR, PATE2, CDH5, GADL1, REV3L, ITM2B, HMGN2, NFX1, IGFBP7, ARL6IP4, NPIPB5, SEC61B, ZNF396, SHROOM4, NDUFB2, ATP5MC2, ANKRD1, PSMB4, EDN1, MT-CO2, DACT3, SLC12A5, PDIA6, HNRNPC, FGF23, CEP112, KRT26, PCSK5, POLR2J3, APLP2, ALPK1, UQCRH, RAB13, BTF3, NAV3, METTL2B, COL4A2, H2AC20, MORC4, INTU, TRPS1, KLF15, MAP1B, ASPSCR1, RPL13, H2AC13, GAPDH, KCTD19, SH3BGRL3, ENSA, KCNJ3, KCNJ6, ANK3, TMA7, CCNI, COX4I1, HMGA1, HSPG2, H1-4, TEX9, FAM241A, PSMD2, MOSPD2, MRTFB, RPL10A, NUDT9, NDUFA9, KATNAL2, COX6A1, ACTR3, FOXD4L5, ACTB, HLA-E, H3C3, EIF5A, RPL9, PGAM1, EEF1E1, WDR41, RPL7, ARPC3, CHN2, RPL38, RPS23, PTPN11, RPL24, DNAJC10, GJA1, CGB2, TM7SF3, UBC, AGO2, CALD1, SOD1, BPNT2, KLRD1, FBXO44, RABGAP1L, MMP1, RPS17, AHNAK, RPL7A, PARP15, SPTBN1, FBLN1, ERVW-1, ANP32B, PSMA7, SQSTM1, XRCC5, PPIAL4G, TUBB6, OSGIN1, VCL, EYA3, ETFB, RPL6, CES3, SERPINE1, CC2D2A, MCFD2, MPV17L, YWHAE, ADI1, NUDT4, MT-ND4L, SPC25, UQCRB, MDK, RPS6KA6, ARL17A, USP37, TUBB4B, ZYX, H2AC17, HMGCR, SMG1, CLTA, MSX1, H4C8, HYAL4, TAGLN, HSP90AB1, GABRG2, L2HGDH, RPN2, RPS29, H2AC8, ALDOA, PECAM1, STUM, DCN, SERPINH1, PSMB7, SSR4, NDUFS5, ECHDC1, CCDC144A, RNASEK, NT5C3B, ARHGAP15, KRT18, DUSP11, RPN1, H2AC12, CANX, GRN, ARF4, ZFHX3, RPL22L1, ZNF471, CALU, RPS4X, IFT81, DSTN, CCN2, SYN3, CFLAR, PCLAF, ADAM9, RPL19, IFITM2, ATP9B, METTL21A, SPOCK1, MAP3K7CL, H3C2, STMN1, GSTP1, DBI, FBXL18, RPL35, TRAPPC3L, SLC25A3, H4C11, PGD, APLN, RPSA, RHBDF2, ITGB1, TINAGL1, NDUFV3, ZNF121, ZNF616, CSDE1, FCF1, POU2AF1, CSRP1, CBY1, HSPA5, MGST3, RPS15A, ANXA5, SRRM4, MT-ATP8, ZNF480, RPS16, PGBD2, NPM1, SRGAP2, FSTL4, H1-2, DYNC1H1, H2BC17, PUS7L, ZNF302, IRAK1BP1, DAD1, MMP2, DAP3, FCN1, UVRAG, H2AC7, S100A11, SUMO3, LOXL2, RPS2, HELB, SPATS2L, ANAPC15, SSTR2, ZNF562, RPL12, VIM, EFEMP1, SRD5A1, TSPAN6, NPC1, WTIP, CTNNA1, TEX35, KCNK6, HOXB13, CHURC1, C12orf76, RPS6, PTMA, SRGN, RPL36A, IGFBP4, RPS15, CAV1, NEDD8, RTKN2, ATP5F1A, OAZ1, OXA1L, BSG, MMP14, CALM1, MT-ND3, SSR2, MYORG, EEF1A1, RPL27A, SLC9A4, MT-CO1, TARM1, RPLP2, FSCN1, PTTG1IP, EPPIN, PSAP, PCBP2, RPL30, CCDC169, PAK1, GNAI2, RPS20, PLOD2, ADH4, TXNDC5, GNB4, H1-5, CA5A, USP17L2, CCND1, PCDHA4, TMPRSS4, RPL27, BLOC1S6, C1orf159, FSTL1, CD59, CHCHD2, RBM3, ATP5PD, CNOT2, RPS10, SEC61A1, H2BC3, USP33, CYB5R4, NOPCHAP1, IL7R, ARPC2, ATAD3C, MSN, CFAP54, EDF1, ZNF37A, MT1X, FAU, MCAM, AK5, GPM6A, KDELR1, ICAM2, MT-ND1, OPHN1, PTGES3, FN1, NDP, UGGT2, ALDH2, ASTN2, DUX4, NUPR1, CNN2, MARCKSL1, ATP5MF, FLNA, EIF1, CHP2, MTRFR, FTH1, PPIB, ALG11, MC2R, ATP5MK, CAVIN2, TPGS2, ATP5F1B, SYMPK, ANKRD18B, PEA15, VAT1, COTL1, TUBA1C, RHOJ, GSTO2, GNG5, ASPA, ABCA9, LGMN, HSP90B1, CCN1, XAF1, SFT2D2, SPATS2, CD300E, TMEM68, HMGN1, HMGB1, UBB, RPS5, UBL5, YBX1, ATP5MGL, RPL18, H3C11, SAMHD1, KPNA2, AK7, SPINK1, TM4SF1, CYP11A1, SPINK9, SRRM1, MAB21L3, PLOD1, ZNF586, PSMB1, H2AC16, KCNMB1, CALM2, H2AC14, RPS12, RPL18A, PFN1, CDC42, RPS26, HSP90AA1, CD93, MILR1, FLNB, MT-ND4, RPS8, TMBIM1, H2AZ1, RPS21, MMRN1, CTSZ, TIMP2, CRIM1, HTN3, FTL, ARF1, IDH2, SLC28A2, SEM1, MYL12B, ACOT11, RPL13A, RPL36, CKAP4, PKM, RAC1, RPS3, NXNL2, F2R, ASB4, RPLP0, LCMT2, RAN, CAPN2, TCEAL9, CCDC91, ZNF761, NRN1, SLC25A5, FRK, GPR82, SLFN12L, NUCLEOLIN, MOGAT3, RPL31, AMDHD1, KPNA5, CPQ, COL5A2, RACK1, KAT7, HNRNPUL1, ENO1, GAGE12F, EEF2, STARD10, HTRA4, PIGN, SAR1B, GNB1, RPS24, RPAP2, ZSCAN30, ITGA5, TUBB, MT2A, CDKN1A, RPL21, RPL34, SCD5, QSOX1, DCD, RPS9, ATXN3, ARHGAP28, RPL28, TXN, FAM50A, LECT2, RPS3A, SENP7, HSPA8, ODF2L, MUC20, RPS6KB1, PTMS, CTSB, SP100, ZBP1, MYL6, H4C13, CRYZL1, GPRC5A, RILPL2, CTSC, DPYD, FEZF2, RTN4, MRPS21, KYNU, GSG1, PLEKHA5, HSPD1, TLN1, C4orf36, NEU3, CFL1, P4HB, LSAMP, GLIPR1L2, COL28A1, PPDPF, SEC23A, LAMP1, VWF, ASRGL1, SOD2, CAVIN1, THBS1, S100A10, MYOF, EXOSC6, RPS18, NACA, SNUPN, KXD1, HLA-F, TPM4, ANPEP, MT-ND5, RGS5, TRIM22, GNAS, DNAJC14, LDHB, NEGR1, SEPSECS, ENG, CLEC14A, TSKU, COL18A1, BRI3, ZNF585B, HSPB1, ATF4, BCDIN3D, SKP1, CD82, SLIRP, HDLBP, COL5A1, TCTN1, BDH1, ACTN1, EIF4H, YIPF4, FKBP1A, ZNF606, DYNLL1, RPL8, GGA1, C9orf152, EBPL, PABPC1, AAMDC, SLC9D1, GDI2, FMR1, H4C14, TBC1D1, TPI1, CCT5, SHISA9, AP2M1, CCL5, KATNBL1, EIF3E, B4GALNT2, TUBA1A, RPL23, SF3B3, WDPCP, PTX3, UBA52, GNG12, GALNT1, EEF1B2, RPL10, USP8, H4C2, H4C4, ANXA2, CCNG1, ZDHHC2, SNRPD1, MRPS28, H2BC11, MRFAP1, CDC50A, COX6C, NPIPB12, RPS14, CSNK2A1, IDH3A, GOSR1, NUP42, RASSF8, GNAI1, WDR45, RPS25, RPS7, GABARAP, MED24, NNT, RPL37A, SLC4A5, DNAJA1, RPL37, H3-3A, RPS13, ZNF773, OST4, EIF4G2, H2AC19, APOL6, SULT1B1, LHFPL5, XRCC6, ZNF66, YWHAQ, LAMC1, PKD2L2, CLN5, CD47, RAP1B, H4C3, UGT2B15, ECD, CALR, SPG7, PRDX6, APP, HNRNPA2B1, ZNF875, COL4A1, TMED9, CLIC4, TBPL2, FAM43A, ARHGDIA, TXNRD1, PROCR, CD44, ACTR2, TRPM4, MAP3K14, ECE1, UTS2B, PDGFA, SPARC, USP29, IFITM3, CDC27, PLS3, TFPI, RPL35A, FRMD4B, NUP93, KLK2, HHIP, YWHAB, PLAU, GBP4, RPL22, RPL17, SNRPD2, CD9, GPX4, ARHGDIB, HNRNPK, GSPT1, DIRAS2, PROSER3, HNRNPA1, ELOC, RHOB, FHL2, ACBD7, GEMIN6, ANXA1, PXDN, TUBA1B, PLK2, MT-CYB, GDF15, DDHD1, PRDX5, TBC1D8B, ZNF766, RPL41, ACAD10, C2CD3, ASB3
Column: 41419_2023_5991_MOESM9_ESM.xlsx-Table_S1-Gene_Name
Caption: Supplemental material Tables

Paper: PMC10359336
